Source: Rummagene, which extracts columns of genes from supplementary tables. Genes are given as human symbols even where the study used another organism, and not in the table's order.

Genes (322): RXRA, ZNF804B, PDLIM5, NRDE2, DEPDC1, DST, SCGN, OSBPL10, HOXB4, SDF4, CBX7, PLK1, LYPD5, FAM50B, ST3GAL4, LGALS1, DCHS1, TJP1, HTRA2, PLD6, ZNF70, PLK2, MAP3K5, TEX264, CHI3L2, PDGFB, ACOX1, FXN, ZNF551, DOLPP1, LGI3, CAPZB, MN1, TXNDC15, KLF14, IL36RN, NAE1, LZTFL1, ZBTB16, ADAD2, SPATA18, ELP6, BBS5, DAW1, SELP, MGP, PRPF8, MPI, SEC61G, PRDM12, BNC1, ACOT11, KCNC2, YPEL1, MLLT6, SMIM19, HR, CXADR, ACAP2, NTSR2, NT5DC3, ELAC2, CCDC185, PDE4C, GALR1, CCNF, RIPPLY3, NCAN, EPHX2, CYFIP1, FAM241B, COL8A2, SYNE1, PGLYRP2, ZNF438, NOP2, BTBD7, HOXB8, ACY1, ZMYND8, MRPS21, ACCS, NINL, CASKIN2, VGF, HMG20B, PAPOLG, CEMIP, NPR3, RASSF5, PITPNM3, SLC36A2, ABTB1, AFF1, KLF2, GLB1, ZNF177, GPR15LG, PPP1R16B, RBPMS, GAP43, FOXE3, UBE2V1, WFS1, TOM1L1, ARSG, KLHL35, CRADD, ZNF287, SCD5, GJD4, LTBP3, TCF15, PRRC1, HCRTR1, CCDC78, PRKAA2, PIPOX, CA3, COA1, TYW5, DOK7, EIF3M, IER2, EVA1C, VPS18, IPO8, MUC17, GALC, C11orf68, TBC1D23, NAT10, CIB2, DDAH2, CFAP20, GLO1, KCTD18, NAXE, KRT33B, PRKG1, CCR10, QNG1, LOXL2, CEP41, ITGA2B, ARL10, CATSPERG, TNP1, BCO1, KLK13, ABHD14B, PDK4, CCL7, CD274, SNX9, ADHFE1, CYP2E1, ALDH3B1, TIPARP, TUBB2B, FAM3C, ZBTB5, GABRA4, DEFB127, SLC66A2, KRT20, DIRAS3, KCTD9, TBATA, KCNC4, BCCIP, DOCK9, MYOZ1, TLCD4, XIRP1, CENPF, CCDC88B, PDCD6IP, P3H1, SEC31A, RASSF4, NAA60, C6orf15, TRIP10, ARHGEF25, TMEM263, E2F2, FZD9, SNRPB2, KHDRBS2, ANXA9, PRR22, NDST3, NHERF2, NDUFA13, GOLM2, DDR1, CLCN2, PPP1R17, SCAP, DNAAF1, GRIN2C, CCL27, GRWD1, ESYT3, RPS6KL1, POMC, BIK, SPG11, PTPRK, NHLRC1, TNFRSF13C, MYBPC3, ZNF219, AGBL5, ZHX1, IL6ST, CRAMP1, MRPL38, NR2F2, RSPRY1, GRIA2, PPP1R35, TEKTL1, RHBDD1, PPP1R14A, PPP1R12C, PDZD9, NOX4, COLEC10, TIMM17A, DNASE2, SSRP1, PTH2, DGKI, RAPGEF1, LAG3, C8G, ZMYND15, TMEM132E, VPS26B, TBX5, SLCO3A1, ALKBH3, SOAT1, NDUFS5, DKK3, TRMT9B, BAZ2A, RFC3, ATPAF1, TYMP, MCAM, GPR68, CHAF1B, TFAP2E, EIF3I, GPR25, SNX8, CD79A, DPP8, OR5V1, SFRP1, CLOCK, DNAJB13, PUM3, AIG1, ABHD17B, SLC22A13, BIRC2, THUMPD3, PAWR, SLC14A1, SGCE, JPH3, MIB1, CELF6, CEBPD, STRA6, TMEM121B, FGF18, ALOX12, RPL31, CSNK1D, LHCGR, NEU2, FES, KDM3A, MBNL1, SLC28A2, SFMBT1, LARP6, ERG, ENPP2, PTGER2, EDARADD, AKT3, PATE1, SDC2, CHST3, USP10, FBXO28, NEK11, CDH1, TNFSF13B, CCDC198, SMARCAD1, NLRP8, KPNA1, CD164, LTK, HSD17B14, CLEC3B, CCDC117, NDUFA3, FEM1C, MAPKAP1, LAMA3, CSPG5, HRC, REEP1, PRKG2
Column: 13148_2025_1837_MOESM1_ESM.xlsx-Table_3-Unnamed_1

Paper: PMC11841319
